Paper: PMC11577302
Source: Rummagene, which extracts columns of genes from supplementary tables. Genes are given as human symbols even where the study used another organism, and not in the table's order.

Column: MCO2-5-e70010.nxml-TABLE_2-Name
Genes (6): TFRC PRDX3 CHAC1 ACSL4 PTGS2 SLC7A11
